Source: Rummagene, which extracts columns of genes from supplementary tables. Genes are given as human symbols even where the study used another organism, and not in the table's order.

Genes (18): PARP1, PARP10, PARP11, PARP12, PARP14, PARP15, PARP16, PARP2, PARP3, PARP4, PARP6, PARP8, PARP9, TIPARP, TNKS, TNKS2, TPT1, ZC3HAV1
Column: gkv1383.nxml--PARP
Caption: exist in human cells with a catalytic domain similar to the one present in PARP**1**  The PARP/ARTD protein familyARTD1ARTD2ARTD3ARTD4ARTD5ARTD6ARTD17ARTD14ARTD16ARTD9ARTD10ARTD11ARTD12ARTD13ARTD8ARTD7ARTD15ARTD18

Genes (17): PARP1, PARP10, PARP11, PARP12, PARP14, PARP15, PARP16, PARP2, PARP3, PARP4, PARP6, PARP8, PARP9, TIPARP, TNKS, TNKS2, ZC3HAV1
Column: gkv1383.nxml--ARTD

Paper: PMC4756826
